Gene lists read by software from the paper's tables and supplementary files (Rummagene). Names were converted to human gene symbols, whatever the organism studied; row order is not kept.

Genes (17): CSF3, IFNG, IGFBP6, IL3, FASLG, CXCL16, IL5, IL9, IL4, IL2, CX3CL1, IGFBP5, CCL24, IL6, IGFBP3, CCL27, CCL11
Column: NIHMS2104690-supplement-1.pdf-2-CRG-2

Paper: PMC12421728
